Paper: PMC3661227
Source: Rummagene, which extracts columns of genes from supplementary tables. Genes are given as human symbols even where the study used another organism, and not in the table's order.

Column: ijo-42-05-1541.nxml--Symbol; ijo-42-05-1541.pdf-0-Symbol_Species
Caption: Tli RNase H Plus (Takara Bio Inc.). The sequences of primers are listed in **Table I**  Sequence of primers for real-time PCRCHOPmBAXBIMDR5GADD34TRB3GAPDH
Genes (6): BAX, BCL2L11, DDIT3, GAPDH, PPP1R15A, TNFRSF10B
